Source: Rummagene, which extracts columns of genes from supplementary tables. Genes are given as human symbols even where the study used another organism, and not in the table's order.

Genes (1486): DHX9, SLC25A17, E2F1, COA1, NXN, ETV6, STK24, ZNF395, NDUFV2, AIP, NAT16, SPIDR, CHRM3, GIMAP1, CCDC57, ZNF831, WNT5A, ADORA3, VPS37C, PDE6D, GABRB1, CTDSPL2, ELOC, COX18, NEO1, UCK2, CREB3L2, PDCD11, RHEB, FOXA1, YIF1A, WIPF1, BAZ2B, LARS2, DUSP1, CCIN, NEK5, ZNF648, EVL, CD180, SESN1, SLC27A1, METTL24, SMIM11, DNAJC4, REST, CD22, AEBP1, NCAPG2, IL18, RILPL1, SLC16A1, ASF1A, CPM, MCCC1, MTG2, MCCC2, ANKS1A, BTBD3, CCDC88B, RCOR1, USP12, LIPN, MAP3K1, THBS4, PCSK5, TRIM71, AKNA, GML, TRIT1, NPY1R, BIK, CHST12, EFNB2, FOXK1, RUNX3, ZNF606, CD160, SEMA4C, QTGAL, MND1, NKAPL, UBXN2A, ZFP36L1, PCMTD1, RNF2, DIP2B, CCND2, HOXA9, KIN, IL10RB, ZBTB32, BIN3, MAPRE3, KIAA0319L, FYN, C1orf53, CHST6, C11orf24, PADI2, MYL12A, PPIH, NFRKB, FRMD8, ANKRD22, SRF, ZFP2, LAMB1, TG, IFITM1, MT1A, PPFIBP2, TFCP2L1, SLC26A1, TNKS2, SFTPD, SLC25A32, NEK9, NSD2, SHANK1, SGK1, ACTR1A, ZDHHC1, PKN2, EPC2, OXA1L, CYRIB, ZNRF2, TBKBP1, PDE4D, FN3K, TRERF1, IFIT1B, ZNF704, RAMAC, CPSF3, FFAR4, ANKRD11, MITF, SLC43A2, XYLT1, SLC8A2, SLC12A9, NHLRC4, CUL2, ESD, ITGAE, ZFPM2, GNA12, MSRB1, HTRA4, ZFP36, HOXD3, WDR90, HDAC4, LPGAT1, TENT5A, LTN1, TMEM182, PRTN3, ZSCAN1, S100A11, ANO3, PI3, BDH2, PIK3CG, AMZ1, ARHGEF26, ADISSP, KLF11, DRGX, SBNO2, CEP350, PIK3R6, AMBRA1, AQP9, KIF21B, TNRC6A, HHLA2, TXNDC11, AMOTL2, AOPEP, TTLL5, IGFBP4, SPSB1, SLC35E3, RAB10, TXK, PARVA, STARD9, COX19, PDE6A, WDR45B, DGKA, RNF14, IGF1R, STK40, ZBTB48, GIMAP4, ZC3H18, NAGK, WBP2, CCNB2, KLHL17, STK38L, CRISPLD2, RPS5, MAPK8IP2, CDC73, FER1L5, ARG1, C3orf70, NKTR, RRM2B, ZNRD2, MSH6, DPY19L1, GSC, PIK3R1, AZU1, B3GNT2, NOD2, PIK3CD, BARHL2, SSBP2, VAT1, TNKS, CRYBB1, WDTC1, CYP39A1, PDIA4, DAPP1, HOXB3, EMILIN2, STING1, WDR24, LYZ, SHROOM1, TTC7A, TAL1, ITPKB, PROKR2, NEDD9, ORAI1, MEGF6, SLC51A, WDR20, CUL1, ERMARD, MACF1, PIEZO1, ADAMTS10, RPH3AL, SPTBN1, BRINP3, TRAF4, AHSP, RAI1, AOX1, KDSR, SPIN1, STN1, PIWIL4, DPEP2, NAA25, SCHIP1, NPHP4, RING1, RIN3, TRIM67, CDC42BPB, SORL1, TBC1D10B, MNT, TRIL, CASR, KPNA2, MYH10, CAPZB, PANX1, CFAP20, KAT6B, VENTX, TREM1, STAB2, DBX1, LCK, LGALSL, MINDY4, SAMD3, F2RL1, WDFY2, ADGRE1, SIPA1L3, TRIP4, TNFRSF1B, FSTL4, KRTAP5-9, TTL, ANTXR1, XXYLT1, MACROD2, ST3GAL2, PNPLA2, RFX7, DCAF5, ARRDC1, RPS6KA1, SLC9D1, TLR6, PCYOX1L, SPMIP4, BCL10, PRSS8, TMEM109, FGD4, WNT3A, TC2N, CBFA2T3, PEX14, SGPL1, ACAD8, GP9, TP73, P2RX1, COMMD3, SPOPL, SOX5, ZC3H12D, CPNE3, NRF1, DCP1A, APBA1, ZNF555, EHF, SNRPF, MYC, PLEKHM3, CPAMD8, LY86, ATP10A, UTP4, JAZF1, HLA-DMB, KIF26B, CSTA, HLCS, LRRC4B, RAB31, NTAN1, SLC16A5, ZFPM1, ELOF1, GFI1, POU2F1, ELOA, TBC1D2, SAMTOR, USP49, AFG2A, DENND11, PEA15, SPMIP2, STARD6, CLMP, JAK1, SLC49A3, FCHSD2, ACAD11, WIPI1, WNT6, CACNA2D4, HOXD8, TDP2, KLF5, PCYOX1, POLD3, FAM107B, ETS2, SGK3, LRPAP1, PYCR2, PCMT1, PELI2, ZBTB38, EBF1, OR2B11, MYO10, ERCC3, NKX2-8, ITPR2, PIP4K2A, CAMKMT, ZFR, ZC3H3, SCARB2, C2orf68, NCKAP5L, FBLN5, MMP14, PRPF3, ZNF317, FHL3, GFM1, ERICH6, KIAA1755, WBP4, PCYT1A, EGR3, CCDC12, ADAP1, PMVK, ECE1, LIME1, RNF149, VWA5B1, RPGRIP1, NCK1, SPTB, F10, DUOXA2, FUZ, TSC22D1, PIGL, MED21, XPO6, PET117, IL19, GNG7, MLST8, RNF144B, B4GALNT1, NFATC2IP, ABHD8, ISL1, NR2E1, ASCC2, PRKRIP1, NEK7, IRF1, AHCYL1, HMG20A, SHANK3, TUBGCP3, TOLLIP, FAM219B, ARMH1, KIF5C, CELSR1, SH3GL1, NEBL, EVA1B, D2HGDH, AGBL2, TBCD, MAP3K5, ABTB2, SLC25A16, MAP3K14, RCVRN, IFNGR2, SH3RF3, CBX7, PPP1R15A, ENPP7, PTP4A1, AGO1, ARHGAP15, SPRYD4, ASPHD2, MORC3, FRMD4B, C5AR2, ANTKMT, SLC10A1, SUN5, MTF1, RCAN2, LZTS2, MNAT1, TTYH2, PPM1F, OSBPL10, NPFF, PEAK3, RNF4, ADCY3, IL10, KDM4A, CHD7, RCBTB1, CALR, MCF2L2, INPP5A, BCL2, UBR4, GCA, MPO, VDAC2, ACTN4, HIP1, CYFIP1, SLC36A1, STIM1, LRRC8C, AVIL, ZNF425, PDE7A, TRANK1, TEKTIP1, GPRIN3, CAPN14, PTEN, KCNQ1, FASLG, C12orf71, GNG2, TPM3, S100P, FBXW7, CWC25, ARVCF, CNDP1, CEP72, TRIM46, LAPTM5, ADCY9, CLPB, NOTCH1, ARL6IP5, EN2, TNFAIP8, LYPD6, MRPL58, SLX9, GJB2, UNKL, ARHGEF17, FBRSL1, CBS, SERGEF, HDIP1, ENO1, NYAP1, SLC6A18, ATP6V1E2, HELZ, MACC1, CTSS, RFTN2, NCLN, CAPN1, ZMYM4, PPP1R14A, KIAA1549L, UCP2, RP1L1, SOCS1, CASQ2, FAM171A1, SUN2, RPA2, FBXO47, CLEC2L, KLRG1, PHAF1, ANKRD1, SFXN5, CLDN23, LYG2, GPR31, ETHE1, ARHGEF10, RFTN1, CRYL1, TRIO, FOXN3, COX10, TMEM170B, IKZF4, SCLY, BRINP2, PRRX2, MIIP, KSR1, TK2, MACIR, NOL4L, JARID2, RNF144A, MRTFA, ZBTB18, LRG1, SLIT2, ARHGEF3, CCDC93, ARID3A, ZCCHC14, TK1, RIPK2, EPAS1, LAMP5, PPP2CA, ZNF622, LIMK2, GRIN2C, ATP8A2, RFX8, IER5, ARAP3, H4C13, SULT1E1, CD1D, ARAP1, ZNF689, STK35, KIF14, GPR180, BICRA, COL23A1, MSX1, SLC22A15, RANBP9, CCDC186, RHBDL3, ZNF454, C1orf105, CD2AP, IL1B, USP30, ZFP28, MAFB, DDX39A, SNX27, ALX1, MTHFD1L, EPHA6, FGF20, IBA57, CAPN15, KLF14, ATAT1, CERS6, TEX2, NECTIN4, SNPH, FADS2, RGS6, BCAT1, OVOL1, SCD, PYM1, TBC1D8, CCNH, KCTD5, C19orf38, GAL3ST4, PRKCH, KCNG1, MCM2, CTSG, CTPS1, MRPL48, TNFAIP6, PPP3CC, FIGN, SCMH1, MCU, FAM53B, GALNT2, CERK, OXNAD1, OCSTAMP, TMC8, NR1H3, DDIT4, MAGI2, DTX1, RADIL, EEA1, SLC17A7, SS18L2, RUFY3, DNAJC3, ZNF518B, TREM2, GMDS, FURIN, LIMD1, MICU2, ANKRD33B, TTC9B, ECRG4, RSAD2, TTC21B, GAL3ST3, NLK, ALDH9A1, EIPR1, LSM14B, UAP1, PGD, EMID1, BNIP2, KRTAP4-8, GLP1R, UGT3A1, SLC16A4, SULT1C4, KDF1, CPLX1, TRIB1, DCC, LRRK1, IL20, PTTG1, QSER1, CAVIN1, LRMDA, HOXD13, FNDC3B, ARHGAP44, MYEF2, RAB18, EPHB1, NUP107, CRADD, ZNFX1, TNFSF9, SWAP70, ISL2, AGXT, DLG5, FKBPL, PNOC, TRAF2, FGF11, PRAM1, CARS2, ARHGAP18, TMEM120B, MYLIP, LRRFIP1, RNMT, GNB1, TAOK1, SDC2, CCDC9B, FOXI2, PPCDC, DYNC1LI2, GANC, CNTRL, LRIG1, DOCK2, CALM2, DCAF4L1, GYG1, HOOK1, SLC9A9, VAX2, HPS3, MVB12A, ACER3, VANGL1, LBH, SLC7A8, TMEM63A, NKX6-2, DYRK4, MYOM2, GALNT17, EIF2AK4, ZIC5, CXCR4, SMPD3, ISG20, ZNHIT1, PELI1, LPCAT1, OSBPL6, SLAIN2, MLLT1, CPNE2, STAB1, TMEM52B, PLCB2, NID1, ALOX5, KCTD2, ADAM30, HAS1, SCIMP, PRDX6, ZCCHC8, LCN2, CCDC30, DEFA4, SLC36A4, KANSL2, TOMM70, TRAF1, PLCH1, HIVEP1, TRIM58, HLA-E, PRMT7, CDH13, ZNF578, AUH, KLHL8, LRRC41, MOB3A, GHR, ACP7, RPN1, DAPK2, GRK5, FGR, NFIL3, ACSF2, ZNF853, PINK1, ZFP64, FBXO42, MIDN, SFXN2, C2CD2L, ZCCHC24, FAM161B, STX8, RAPGEFL1, MPZL3, MLXIP, PRPH, PLAA, ANKH, RORC, TRIM25, NLRC4, MAL2, SCML4, SBSPON, MEPCE, SERPINB10, MAP3K11, UBE2D1, LMX1A, CLIC6, TBC1D1, SSH2, STARD13, MACROD1, DPYSL2, PIK3R5, PLXND1, UBE2N, TVP23A, RILPL2, PCNT, USP32, KBTBD11, FFAR2, COPRS, PGLS, UACA, TBX4, LRATD1, CRAMP1, KIF5B, GAPT, SYNDIG1, CPOX, TOR3A, BUB1, UBE2F, SEMA6B, FBXL18, TEN1, RAD52, ID3, DOK1, SERPINB1, VWA8, H6PD, PTPRN, SLC25A46, EXT1, UNCX, AHCY, LYPLAL1, PRRC2A, PRDM4, SCRG1, DOCK1, AHDC1, KANSL1L, DENND2D, PPP6R2, PGS1, NSRP1, OR2B2, TTLL4, DOCK10, RNF220, TNFRSF21, TMEM100, ALPK3, ZFP42, TACC3, ECT2, LTBR, ERI1, RAD51B, DPP7, HEXD, RMDN1, PHLPP1, ABCB10, NRG1, MFSD2B, TSLIG3C, RASA3, CCSAP, SRSF7, CLCN6, REEP4, OLFM4, KCNS1, SERINC2, PIK3R2, SLC34A2, ZBTB25, MKRN2, KLF2, EIF4B, RAD21, GRK2, DBX2, CD38, MICU1, SUSD6, STC2, BPIFB4, GALNT1, ADCK2, ANKFY1, NOTCH4, TPRA1, CA3, GIMAP5, RNASE11, S1PR2, TMEM26, S100A8, CPNE9, PXT1, GRM6, CD300LB, B3GNT3, IL7R, DHODH, GPSM2, PPP2R2A, CRACR2B, NAXD, FHIP2B, TMEM267, DCUN1D1, RASGEF1C, SYTL3, HECW1, ANKRD42, COPG1, ATG14, TMEM106A, ADGRB2, SCAMP1, USP7, PLAAT2, IGF2BP3, KY, IL21R, CEP162, NOP10, ECHDC2, EVX1, EPS15L1, B4GALT5, RBM4B, GALNT9, PDE6H, CNPY3, GALNT18, NTNG2, PPP1R3E, TMEM50B, PTCD2, ECHS1, RIC8B, GKN1, DIP2C, CACHD1, CECR2, MBOAT1, NCKAP1L, LIAT1, ELL2, SLC60A1, C7orf57, PPP1CC, IVNS1ABP, MFSD6, MAP2K6, ACKR1, ADRA1B, FIGLA, CDH8, ASGR1, GNMT, ARHGAP24, LAMP3, DLK1, PTCD3, YWHAG, IRF6, ARF4, ZC3H12A, ZMIZ1, EMC1, CA13, ZAP70, TNS3, IL40, LRRC8B, TNIP3, AFF1, VSTM4, EP400, TMEM245, CLVS2, EXD3, EVX2, GNAI2, ARID5B, PXK, NFKBIA, UTP3, ASAP1, CYP2S1, IL33R, STK32C, CRISPLD1, RYBP, MTNR1A, AP3S1, MPHOSPH9, TTYH3, RFX1, SHKBP1, LIMD2, MAP2K1, KRT222, IPMK, ZNF536, KIF13B, NIBAN1, ACKR5, NANOG, TRNT1, NEDD4, LONP2, ENDOD1, MAP7, DPP6, TMEM128, RTP5, CNR2, BTBD19, ERN1, HAPLN4, SKI, SLC6A2, HOXD1, NBEAL2, PPARGC1B, LRP1, SMYD4, FAR2, SOX1, ALKBH3, CYRIA, PPP1R2, PDGFRB, BLVRA, SPTY2D1, SPR, CLINT1, SLPI, SLF1, POMGNT2, HOXA6, L3MBTL4, IPO9, CDKN1B, EBPL, PRAG1, KCNE1, C4BPA, ATP11B, CDK2AP1, VPS26B, PARP10, MARCHF11, NUDT3, KATNAL1, TKFC, METTL22, PAPLN, TCEA3, STAC, BORCS6, SLC43A1, SNX29, SYNGAP1, TAOK3, ESYT1, FRMD4A, SORT1, ACTN2, TP53RK, KCNS3, TMEM184B, ATP1B3, PITPNM2, KDM6B, SH3BP5, MGAT5, MTNR1B, SPATA6, ARPP19, OLR1, CEBPE, PRKD3, CHRNB1, ZNF792, MRPS7, TNN, CTSZ, UBASH3B, TEDC2, RAB8B, MBD4, IFNG, FBXO39, TRIM38, CHST15, PLEKHG7, BAHCC1, NDUFS8, RALGPS1, FOXO1, SND1, TMEM65, FOXP1, DENND3, FSD1, PRG2, ADAM19, MAST1, ZNF335, HLA-B, PLXNC1, FAM120B, CDKAL1, PTPRE, SHE, ARRDC5, CYB5R2, ITGB7, NDUFS4, E2F3, HPGDS, TMC1, SEC24D, VTI1A, CRIM1, FABP3, VSTM1, TIMP2, GNAI3, LITAF, C11orf42, ELMO1, RNF208, LTC4S, PRTFDC1, SLX4, IL12RB2, IL2RA, PIGM, PCGF3, HECA, GMPR, LRRN4, SBF2, FAM20A, GALNT3, CRTAM, DDX23, ZNF488, CNIH4, SLC5A4, ROPN1L, LGI2, MED13L, SDAD1, MYO1D, CMTM2, S100A9, DNMBP, CD302, ARMC12, HLA-DPB1, MROH6, LGR4, LRRC1, TBC1D16, DOCK5, KCNK5, ANAPC10, GALNT10, APMAP, SLC25A37, ITGB2, TPRG1, BRF1, CHSY1, GFOD1, GPR84, GREB1, GULP1, PRKAG2, IL12B, TRABD, SH3TC1, ZNF516, ERGIC1, BLTP3A, SLC38A7, FOXJ2, SHANK2, KCNN1, CDH1, ZNF598, MEGF11, B3GNT8, HOXB7, SERPINB6, SOCS2, ZNF710, MANBA, FLRT2, GRHL2, MVB12B, PDCD1, EHD3, CYP1B1, SECTM1, TAP1, FTO, ZNF394, RNASE3, SLC15A4, DCBLD1, USP6NL, COG1, SHROOM3, FRYL, VNN1, TAF4, SPATA21, TRA2B, ZNF827, COL28A1, MEFV, RXRA, CYP26B1, NOC2L, CS, VOPP1, SFMBT2, GCM2, EGLN1, AGFG2, MYO5B, NPR2, LGALS3, SFSWAP, AVPI1, FOLR3, KCNA4, BMPR1A, SLC45A4, TIGIT, TARM1, WBP2NL, ADARB2, CCNI, TERF2, IL1R2, KRT23, KIAA0753, NADK, ANKRD44, MRPS23, CUL3, NRP1, PDE4A, TGOLN2, SEC22A, KDM4B, HERPUD2, OPRK1, KDM5B, DRC7, WDFY4, CFAP92, MBD6, RPL26, PLXNB2, FUT4, TNRC18, MSC, DRD4, FAM91A1, FOXK2, GIPR, CD2, ZFAND2B, NEIL3, GALNS, SEL1L, LYL1, FCER1G, TRIM27, MFAP5, ATG16L2, ADAM23, TRIM2, IRAK2, TRIM15, SYNJ2, UXS1, ANO8, TFAP2C, ADORA2B, MBOAT2, TRPM2, QRFP, BCL2L15, FAT4, RAB11FIP3, ARHGAP10, ETS1, SLC25A24, ZNF354A, TCF15, TCN1, ZNF148, PSMB7, ATL3, TMEM87A, TSGA13, NDUFAF4, MAML3, ABTB3, REV3L, PASK, CD6, METAP1D, EIF4G3, MAML2, TSPAN16, KIAA0513, NPLOC4, ADAM32, GIMAP7, MR1, TNFSF10, RAB38, TNFRSF4, PTPN9, IL31RA, KCNK1, CYTH3, CEACAM6, VMP1, STAM, MMS19, CORO1C, SPARC, ADGRG3, CMC1, WDR49, SLC20A2, MXD1, NIPAL3, ATP6V1F, FAM174A, EOMES, ZC3HC1, RCBTB2, ETNK1, LMTK1, PGM1, CBX4, RBM47, CDA, NUCB2, SIAH2, S1PR1, ZDHHC2, ALDOA, MAML1, ELOVL3, HLA-G, SIK3, WRAP73, TMEM150B, TEAD3, CLSTN2, SLC44A1, GALNT13, SMCO4, PRDM13, DUSP7, MELTF, N4BP1, WNK1, TBX2, CDH2, EPHB3, S100A12, ADRA1D, B3GNT7, DPM2, HLA-DMA, LMO2, SPIRE2, TRIM26, CCSER1, SETBP1, ATP8B4, ZNF423, ADHFE1, TRIP10, RGL1, POR, FAM181B, CDH23, PIGB, ELANE, HSPA1L, SLFN12L, NPC1, NUCKS1, SDK1, FOXN2, BHLHE40, FBXL14, ADIPOR2, ITK, SMARCC1, SLC12A7, WDFY1, PKNOX2, ZNF846, RCAN3, UBAC1, GATAD2B, ASXL2, CPNE6, MRM3, CCR7, NADSYN1
Column: sgac047_suppl_supplementary_tables.xlsx-Table_S4_2-UCSC_RefGene_Name

Paper: PMC11207751
